Gene lists read by software from the paper's tables and supplementary files (Rummagene). Names were converted to human gene symbols, whatever the organism studied; row order is not kept.

Genes (12): MT-ATP6, MT-ATP8, MT-CO1, MT-CO2, MT-CO3, MT-ND1, MT-ND2, MT-ND3, MT-ND4, MT-ND4L, MT-ND5, MT-ND6
Column: TMDN_8_2279655.nxml--Region
Caption: and 99.9% for amino acid of M. cephalus were found between YS and NWP1 (**Table 1**)  Sequence similarities of mitochondrial DNA among five localities of Mugil cephalusYS vs. NWP1ND1ND212S rRNA16S rRNACOICOIIATP8ATP6COIIIND3ND4LND4ND5ND6CytbD-loopTotal

Paper: PMC10769517
